Paper: PMC13750103
Source: Rummagene, which extracts columns of genes from supplementary tables. Genes are given as human symbols even where the study used another organism, and not in the table's order.

Column: pr6c00534_si_002.xlsx-Significant_PlasmaSep10-Sheet_8
Genes (51): AFM AGT AMBP APOA1 APOA4 APOB APOE ATRN C1QB C1QC C1R C1S C3 C4A C4B C4BPA C5 C6 C7 C8B C9 CFB CLU F2 FGA FGB FGG GC GPLD1 GSN HBA1 HBB HPX IGFALS ITIH2 ITIH4 KLKB1 KNG1 ORM2 PON1 PROS1 RBP4 SAA4 SERPINA1 SERPINA4 SERPINA6 SERPINC1 SERPINF2 SERPING1 TF VTN

Column: pr6c00534_si_002.xlsx-Significant_CKD_DBS-Sheet_9
Genes (31): ACLY ACTR1A AMBP APOA4 AZGP1 CCT3 CCT8 CFD CFHR2 CRP DEFA1 EEF1A1 EFEMP1 ELANE FLNA GPX3 ITIH3 LRG1 LUM LYZ NAPA ORM1 PSMA4 PSMA7 PSME1 RBP4 REXO2 SRGN TCP1 TMOD1 UROS

Column: pr6c00534_si_002.xlsx-Significant_CKD_Plasma-Sheet_10
Genes (40): ACLY AMBP APOA2 APOM ARHGDIA B2M BRME1 C2 C4BPB C5 CCS CD14 CFD CFI CLU F2 FAM186B GPX3 GSN HBG1 HBG2 HPRT1 LCP1 LYZ MASP1 ORM1 ORM2 PA2G4 PGLYRP2 PLG PTGDS RBP4 S100A8 SELENOP SERPINF2 TF TMOD1 USP5 VTN VWF
